Source: Rummagene, which extracts columns of genes from supplementary tables. Genes are given as human symbols even where the study used another organism, and not in the table's order.

Genes (6): ARNT, CXCL12, EPAS1, HIF1A, HIF3A, LOX
Column: pone.0113513.s001.doc-1-Gene
Caption: Table S1 in **File S1**  Supporting information. Table S1, HWE: Hardy-Weinberg equilibrium, MAF: minor allele frequency. Table S2, HWE: Hardy-Weinberg equilibrium, MAF: minor allele frequency. Numbers are rounded to the second decimal digit. Table S5, (+): present, (−): absent, CI: confidence interval, HR: hazard ratio, MSI-H: microsatellite instability-high, MSI-L: microsatellite instability-low, MSS: microsatellite stable, n: number of patients, OS: overall survival. Significant associations (p<0.05) are shown in bold. Table S6, (+): present (−): absent, CI: confidence interval, DSS: disease specific survival, HR: hazard ratio, MSI-H: microsatellite instability-high, MSI-L: microsatellite instability-low, MSS: microsatellite stable, n: number of patients. Significant associations (p<0.05) are shown in bold. Table S7, (+): present, (−): absent, CI: confidence interval, DFS: disease free survival, HR: hazard ratio, MSI-H: microsatellite instability-high, MSI-L: microsatellite instability-low, MSS: microsatellite stable, n: number of patients. Significant associations (p<0.05) are shown in bold. Table S8, (+): present, (−): absent, CI: confidence interval, HR: hazard ratio, MSI-H: microsatellite instability-high, MSI-L: microsatellite instability-low, MSS: microsatellite stable, n: number of patients, OS: overall survival. Significant associations (p<0.05) are shown in bold. Table S9, (+): present, (−): absent, CI: confidence interval, DFS: disease free survival, HR: hazard ratio, MSI-H: microsatellite instability-high, MSI-L: microsatellite instability-low, MSS: microsatellite stable, n: number of patients. Significant associations (p<0.05) are shown in bold.(DOC)  Click here for additional data file

Paper: PMC4236175
